Source: Rummagene, which extracts columns of genes from supplementary tables. Genes are given as human symbols even where the study used another organism, and not in the table's order.

Genes (7): FZD3 FCMR HAPLN3 IL7R TSHZ2 STK17A TRANK1
Column: pone.0284498.s003.xlsx-S1A-Unnamed_1
Caption: (DETs) were identified in unstimulated cells (false discovery rate [FDR] < 0.05; Fig 2A, **S1A Table**)  RSTR—LTBI Differentially expressed transcripts by condition.Differentially expressed transcripts (DETs) for the RSTR—LTBI comparison are listed for the media (S1A worksheet) and Mtb stimulated conditions (S1B worksheet) and ranked by false discovery rate (FDR). Direction indicates whether expression is increased within the RSTR group (up) or LTBI group (down). Genes with ≥1 DET (FDR <0.05) are also noted (Y/N) if they were previously identified [8] as differentially expressed genes (DEGs) by the interaction term Mtb*RSTR using the lmekin interaction model (FDR <0.2). No significant DETs (FDR < 0.05) were identified by incorporating a similar Mtb*RSTR interaction model in Sleuth (S1C) without the kinship term.(XLSX)  Click here for additional data file

Genes (728): ZNF441 PDCD4 RAD1 BTN2A2 OFD1 GNAI2 FAR1 CD3E PLCG1 PFKFB4 FCMR ATXN7 VPS51 SLC8A1 PTPRC ICOS DDX55 CLP1 SLC38A5 MYO18A RIMBP3 PARP8 CRELD1 DDIT4 LY75 CIMAP1A GIT1 CFAP298-TCP10L KIF5C SMS ZNF671 RNF144B MICU2 APLP2 RERE PHF12 CCS PNP CSF3R HK3 LRP1 GAL3ST4 ARHGAP26 PITPNM1 PITRM1 GNA15 LTB4R2 CEP170 ANKRD11 ZCCHC7 TTC14 AXIN1 HS3ST1 SNRPF PISD RASSF2 GIMAP8 DCLRE1C CEACAM21 YWHAG LMBRD1 SUMO3 BNIP3L STIM1 NPC2 NLRC5 NUP210 FAABTP TLR2 TNFRSF25 GBP5 ZNF627 PARVB ZNF280D VASP TAGLN2 NME2 EVL ERCC5 SIGLEC7 AGAP2 IL32 RAB31 CD28 SIRPB2 RGS14 ARRDC1 AQP3 L3HYPDH FJX1 NFIL3 PTGDR2 UCP2 P2RY8 PLAAT4 TNPO1 TNFRSF1B CDR2 BICD1 PER3 DBP YBX3 GNAQ NAPRT PRKCQ BRSK2 TTLL3 ZNF764 NUMBL LTB SDHA LAIR1 MTG1 CD163 ATR TMTC4 CRTAM SYT17 CALHM2 RASSF8 CFL1 RPS27L LRRC57 DMXL2 PRKCB GZMB PPP2R5C PFDN1 BTN3A1 ABI3 SNAP47 KIF2A STAT1 KLHDC4 TRABD PACRGL SLC35F2 GPR18 PSTPIP1 FCRL6 CFAP410 HOMER3 KCP CD44 C2CD2 TM9SF4 TMEM245 BTLA SLC35A2 HLA-C EEIG1 ATE1 IFNGR1 AREL1 LSM14A UBD FOS COX18 GNS S100A6 ZBTB17 ERGIC1 URI1 GBP1 SART3 SPDYE2 COX11 ITGA1 MTF1 ADA ANKRD36C CORO1B SLC43A3 NCKIPSD RABL2B TNFRSF21 HLA-DQA1 HMGN3 AGPAT5 IRF1 GART ORC4 SUN2 SRPRB FCGR3A CELF2 HPS3 RFC1 SYNE2 TNFSF8 NLRC3 XPO1 ABHD12 TBC1D31 DDX31 GRPEL2 ANKS3 SNX14 PTGFRN SLFNL1 NCDN RB1CC1 MIF4GD GALNT10 ZNF684 TNFRSF10B CASP5 TRNT1 PCED1B RP2 SELPLG MBTPS1 PKD2 CCDC50 LRRC25 ENG ARHGAP5 IFNG BANK1 GDPD5 MAFB SMARCA2 JAG1 CHAF1A PARP2 CHD3 RINT1 CCSER2 PEX1 MAGED2 DDX23 TLK1 LIMS1 RFTN1 HAPLN3 ARHGEF3 ANPEP MARCHF1 METRNL SVIP PIN4 PUM2 PTTG1IP CSF1R GSTK1 FOXO1 S100A11 MPZL3 ADGRE2 FCGR1A TYMP WDR41 MYO5B GALK2 IFT74 DGKZ MRPL34 OSBPL3 APOL2 JAML IL11RA ZNF737 TGFBI RASA4 IDUA RCAN3 KLRD1 AUH DPH7 SERF2 FAM120C GIMAP5 ARHGAP9 ADCY7 YPEL3 VIM RASSF4 FKBP11 SMIM29 RASGRF2 GPR171 NUP85 TTC12 FAM216A NLRP1 NUMA1 MED25 ARFGEF1 SPOCK2 TESPA1 APOL3 NR3C1 R3HCC1 GBP4 RBL2 PTPN4 CRTC3 NIN CPVL PIK3AP1 CASP10 IFNGR2 ARID1B CTNS ITSN1 AKAP13 PIK3C2B CDH1 TPI1 LSP1 SLAMF8 IRF8 KCNK12 RBM38 AMIGO1 CD93 RHBDD3 ADGRG5 ST6GAL1 ATP2A3 BTN3A2 COQ2 CYP4V2 ATP6V1C1 ECHDC2 PECAM1 DDHD1 SLC5A2 BASP1 NOTCH2 RBM4 CDC42EP3 STRBP CYB561D2 PNKD PASK COL18A1 PLEKHA7 AKAP9 NFRKB RORC SRP54 HSD17B4 DOCK9 NKG7 CCND2 DNAJA3 PARP16 LPCAT4 GNA12 TRAK1 PDE3B CXCL9 GTF2H2C ELP2 TMEM170A LGALS1 SECTM1 TSHZ2 SPTBN1 KBTBD4 SCO1 HENMT1 HNRNPM ZFP36L2 OSBPL8 MDM4 PDE4A GLS TFIP11 CYP1B1 IMPDH2 SLC16A3 MIDEAS ZAP70 TBKBP1 TRMU TCEANC TRAT1 CAPS ARNT HLA-DMB CD3G TRIM37 TPGS2 TBX21 KLRK1 CD63 IL18BP LTBP3 DMD ATP5IF1 ADD1 VCAN EHBP1L1 RRBP1 DEXI ZSCAN31 HNRNPC PAM CEP128 CD40LG ZNF638 INPP4B ZDHHC14 PTPRJ PGGHG CYFIP2 ABLIM1 LST1 MAMDC4 CRACR2A SOCS4 ALDH1A2 DGLUCY ELMO1 CARD11 PPAN KLRC3 CD14 CDC42SE2 SMPDL3A ALDOA MTA3 LEF1 RAB11FIP4 CYRIA GOLPH3L RAPGEF6 LIMD2 SIGLEC9 SEC22C JAKMIP1 ATG4B SERPINA1 MOGS EIF2B5 ANKRD44 LCK MBNL3 ZNF692 KHNYN VAPB FOXP3 HM13 GATD1 SMAD7 IWS1 NPIPB12 CD36 NBEAL1 FGD4 DOCK8 CYTIP EPB41 STAMBPL1 CCDC88B FCGRT ZNF507 VAMP5 CCDC69 TRAF5 PRPF39 SLC39A8 POLR2J3 ARHGAP45 SAMM50 YPEL1 HINT1 GUCD1 NLRP3 PRKACB ESYT1 TCF7 ITGB1 SOX5 HLA-DPA1 SSR3 DNAJC3 RIC1 NCF4 UBASH3A MXD1 PGK1 DHX57 WARS1 CD40 TYSND1 ATM PIGP P2RY10 DGKA SLC35G1 LCP1 FAS CCDC88C AKNA KMT2A PDPR MAPK8IP3 HRH2 SEPTIN1 EXOSC3 THBS1 TIRAP RAB5IF AFG2A DCAF11 C3AR1 CCDC66 BTN3A3 CAPN3 BET1L CBFB MAP9 FCER1G ANXA2 ARHGAP12 MAN2A2 AMER1 CTDSP2 PTPN12 ST3GAL5 CEP152 ZNF827 ARHGAP15 FCRL2 ZNF860 MRPL4 DYRK1A TYROBP FCRL3 S100A4 CBX7 GBP2 ZBTB20 DSE PTCH1 PRELID1 TRAF3IP3 ASL HLA-DMA CALHM6 TNRC6C ST7 HTATIP2 ERO1A CAMK4 PRG2 AREG FBXO32 CLSTN1 STN1 SPI1 ODF2L ISG20 CLIP1 NUDT5 MAP1A ANAPC7 SRSF1 XRRA1 ADCK5 HNMT BCAT1 FBLN7 LY9 WRNIP1 CEP85 GAPDH SLC39A1 ENO1 RAB13 WASHC2A METTL16 BRPF1 P4HA2 SUSD3 CANX PEX5 SCML4 S100A10 CCDC43 SLC7A7 SLC23A2 BRD8 TMC6 CD302 U2SURP MAN2B1 EP400 ZNF675 S100A9 FAAH2 ARHGAP17 SNX6 HINFP ADAM23 ZNF181 TMEM217 ZNF57 SELENOH WDR45B ETV7 INTS2 ACSS1 RRM2 GRB2 CTSH RNF44 ITGA4 C19orf38 SBNO2 RCN1 RNF130 DYRK2 LILRB2 ITGB2 STIMATE-MUSTN1 STIM2 WDR74 ST8SIA4 RBM8A PUM1 ZEB2 TNS1 RALGPS2 CTLA4 TPP1 CST3 SYNE1 ZFYVE9 ZNF610 SH2D3C MYL12A DNHD1 MBP FPR2 CEBPD PRKCZ AP3M2 TAGLN GAK BCR CMTR2 METRN CD300E CARMIL2 EPB41L5 AIF1 CPD LYPD3 MYO9A ACSL4 CCDC57 CYFIP1 SEMA3C GPR161 CXCL10 ZFP69B S1PR5 TIFA GPATCH8 PCYOX1L TPM4 TTC39C SLC44A2 GFI1 ETV5 CTAGE6 FLYWCH1 PGAM1 RESF1 COLGALT1 HSPBAP1 EMILIN2 MEA1 TTN GSDMD KIF16B XRN1 TM9SF2 SLAIN1 PRR5L GAB2 ARAP2 CIITA CD47 RNF166 EPB41L3 TIMP1 AKAP5 RCE1 NCK2 TIMELESS CPNE5 TADA3 AUTS2 KIF22 SLC11A1 KAT7 CNTRL FPR1 DISC1 PRMT7 ERMP1 NCLN TXK ITK SEPTIN9 CD33 DOCK10 ADGRL1 TGFBR3 SRGN ARHGEF9 MRPS12 SAMSN1 APOL4 NXPE3 AP1AR GPR155 RNASEH2B NEDD4L PHC2 PKM CD96 LPCAT3
Column: pone.0284498.s003.xlsx-S1B-Unnamed_1

Paper: PMC10104279
